Paper: PMC10123292
Gene lists read by software from the paper's tables and supplementary files (Rummagene). Names were converted to human gene symbols, whatever the organism studied; row order is not kept.

Column: Table1.DOCX-4-Target
Caption: Click here for additional data file
Genes (5): CYP1A2, CYP2C19, CYP2C9, CYP2D6, CYP3A4
